Paper: PMC11851168
Gene lists read by software from the paper's tables and supplementary files (Rummagene). Names were converted to human gene symbols, whatever the organism studied; row order is not kept.

Column: ALZ-21-e14555-s001.xlsx-table-Gene_Name
Genes (133): AAAS, ALYREF, CALM1, CALM2, CALM3, CALR, CAMK1, CAMK1G, CAMK2A, CAMK2B, CAMK2D, CAMK2G, CAMK2N2, CAMK4, CAMKK1, CAMKK2, CASK, CSE1L, DHX9, GLE1, HNRNPA0, HNRNPA1, HNRNPA2B1, HNRNPA3, HNRNPAB, HNRNPC, HNRNPD, HNRNPDL, HNRNPF, HNRNPH1, HNRNPH2, HNRNPH3, HNRNPK, HNRNPL, HNRNPM, HNRNPR, HNRNPU, IPO11, IPO13, IPO4, IPO5, IPO7, IPO8, IPO9, KMT2A, KMT2C, KMT2E, KPNA1, KPNA2, KPNA3, KPNA4, KPNA5, KPNA6, KPNB1, LMNA, LMNB1, LRPPRC, MAPK1, MAPK10, MAPK11, MAPK12, MAPK13, MAPK14, MAPK3, MAPK6, MAPK7, MAPK8, MAPK8IP2, MAPK8IP3, MAPK9, MAPKAP1, MAPKAPK2, MAPKAPK3, MAPKAPK5, MAPKBP1, MCM10, MCM2, MCM3, MCM3AP, MCM4, MCM5, MCM6, MCM7, MCM8, MORC3, NCBP1, NCBP2, NPM1, NPM2, NPM3, NUP107, NUP133, NUP153, NUP210, NUP214, NUP42, NUP43, NUP50, NUP54, NUP58, NUP62, NUP88, NUP98, NUTF2, NXF1, NXF2, NXT1, NXT2, PABPN1, POM121, RAE1, RAN, RANBP1, RANBP17, RANBP2, RANBP3, RANBP6, RANBP9, RANGAP1, RANGRF, RGPD8, RTN4, THOC1, THOC2, THOC3, TNPO1, TPR, XPO1, XPO4, XPO5, XPO6, XPO7, XPOT
